Gene lists read by software from the paper's tables and supplementary files (Rummagene). Names were converted to human gene symbols, whatever the organism studied; row order is not kept.

Genes (14): ALB, AZGP1, BCAT2, CALB2, CCNY, ELOF1, HTN3, MRPL17, PCNP, PPP1R8, PTAFR, SERPINA1, TF, TMC1
Column: 12882_2017_Article_452.nxml--Gene_name
Caption: The results of the validation are shown on Table **3**  Validation resultsAATFSGSTFHTN-3MRPL17PCNPCALB2CCNYPTAFR

Genes (8): ACTN4, CALB2, CCNY, MRPL17, PCNP, PTAFR, SERPINA1, TF
Column: 12882_2017_Article_452.nxml--Unnamed_0
Caption: The results of the validation are shown on Table **3**  Validation resultsAATFSGSTFHTN-3MRPL17PCNPCALB2CCNYPTAFR

Paper: PMC5291957
